Source: Rummagene, which extracts columns of genes from supplementary tables. Genes are given as human symbols even where the study used another organism, and not in the table's order.

Genes (5): PALB2, TP53, PTEN, ATM, CHEK2
Column: 13053_2019_Article_132.nxml--Gene
Caption: the survey responders who were interested in participation of the interview portion, we interviewed 2**1**  Interview Patient Demographic Information (N = 21)BRCA1/2PALB2ATMCHEK2TP53PTEN

Paper: PMC6916015
